Paper: PMC12523291
Source: Rummagene, which extracts columns of genes from supplementary tables. Genes are given as human symbols even where the study used another organism, and not in the table's order.

Column: foods-14-03376.nxml-Table_1-Gene
Genes (5): IL10, IL22, IL4, MUC2, TJP1
